Source: Rummagene, which extracts columns of genes from supplementary tables. Genes are given as human symbols even where the study used another organism, and not in the table's order.

Genes (2089): A1CF, A2ML1, AAMP, ABCA10, ABCA12, ABCA3, ABCA6, ABCA7, ABCA9, ABCB1, ABCB4, ABCB6, ABCC10, ABCC11, ABCC3, ABCC6, ABCC9, ABCD2, ABHD3, ABI2, ABLIM3, ABRA, ACAA2, ACAN, ACKR5, ACOT9, ACP3, ACRBP, ACSM4, ACTBL2, ACTRT1, ACVRL1, ADAD1, ADAM12, ADAM19, ADAM22, ADAM30, ADAM7, ADAM9, ADAMTS12, ADAMTS7, ADCY3, ADCY4, ADCY6, ADCY8, ADGRB3, ADGRD1, ADGRE5, ADGRF4, ADGRG4, ADGRG7, ADGRL2, ADGRL3, ADH6, ADNP, ADORA2B, ADRB2, ADSL, AFF2, AFM, AGAP6, AGBL1, AGFG2, AGK, AGL, AGO1, AGPAT4, AGXT2, AHCYL1, AHNAK, AHNAK2, AIFM3, AIM2, AKAP14, AKAP6, AKNA, AKNAD1, AKR1C2, AKR1C4, ALAS2, ALB, ALDH1A2, ALDH1L1, ALDH8A1, ALDH9A1, ALMS1, ALOX12B, ALPK1, ALPK2, ALPK3, AMER1, AMER3, AMPH, ANGPT2, ANGPTL6, ANKHD1-EIF4EBP3, ANKRD12, ANKRD13C, ANKRD30A, ANKRD35, ANKS6, ANO3, ANO5, ANOS1, ANPEP, ANTXR1, ANXA10, ANXA13, ANXA5, AOC1, AOC2, AOC3, AP1G2, AP2A1, AP2M1, APC, APCS, APEH, APOB, AQP12B, ARAF, ARAP2, ARFGEF1, ARGFX, ARHGAP15, ARHGAP22, ARHGAP24, ARHGAP28, ARHGAP30, ARHGAP35, ARHGAP36, ARHGAP45, ARHGAP5, ARHGEF15, ARHGEF37, ARID3B, ARID4A, ARID4B, ARL10, ARL13A, ARL14EP, ARMCX5-GPRASP2, ARPC3, ARSI, ASB16, ASB17, ASH1L, ASIC1, ASIC3, ASNS, ASNSD1, ASPM, ASTN1, ATAD3A, ATAD5, ATF2, ATF7, ATP10B, ATP11B, ATP13A4, ATP1A1, ATP2B3, ATP4A, ATP5F1C, ATP5MF-PTCD1, ATP6AP1, ATP6V0A4, ATP6V0D1, ATP7B, ATP8A1, ATP8A2, ATP8B4, ATP9B, ATR, ATRNL1, ATRX, AUTS2, AXDND1, AXIN2, B2M, B3GALNT2, B9D2, BACE1, BAG5, BAZ1A, BBX, BCL9L, BCLAF1, BCOR, BFSP1, BICD1, BIRC2, BIRC3, BIRC6, BIVM-ERCC5, BLM, BLTP1, BLTP2, BMP15, BMP2K, BMPER, BMPR2, BMS1, BNIP5, BOD1L1, BOLA1, BPIFA3, BPTF, BRD8, BRINP2, BRPF3, BRWD1, BRWD3, C11orf42, C1QTNF1, C1RL, C1orf146, C1orf174, C2CD2L, C2CD3, C2CD5, C2orf15, C4BPB, C6orf15, C7, CA1, CA4, CABS1, CACNA1A, CACNA1B, CACNA1C, CACNA1D, CACNA1S, CACNB4, CAD, CALCR, CAMK2B, CAMKV, CAMTA1, CAPN13, CAPN15, CAPN3, CAPN9, CAPRIN2, CAPS2, CAPZA1, CAPZA3, CARD6, CASKIN1, CASP1, CASQ1, CASQ2, CASZ1, CC2D2A, CCDC148, CCDC158, CCDC60, CCDC69, CCDC7, CCDC88A, CCDC89, CCDC90B, CCNA1, CCNF, CCR1, CCT6B, CD163L1, CD180, CD37, CD74, CD8A, CDC123, CDC42BPA, CDC42EP3, CDC6, CDCA7L, CDCP1, CDH10, CDH16, CDH18, CDH2, CDH23, CDH4, CDH6, CDH7, CDK13, CDK15, CDK5RAP2, CDKAL1, CDKL5, CDKN1A, CDKN1B, CDR2, CDYL, CEACAM18, CEACAM20, CEACAM8, CEBPE, CELA3B, CELF1, CELF3, CEMIP2, CENPF, CENPO, CEP131, CEP170, CEP192, CEP350, CEP57L1, CEP70, CEP76, CEP95, CES1, CES3, CES5A, CFAP107, CFAP46, CHAF1A, CHAMP1, CHCHD3, CHD4, CHD7, CHD8, CHM, CHRM2, CHRNA10, CHST10, CHST2, CHST9, CIDEA, CIITA, CKAP5, CLCN5, CLCNKA, CLDN16, CLDN17, CLIC6, CLIP3, CLOCK, CLTC, CLUH, CLVS1, CNDP2, CNGB1, CNIH4, CNKSR1, CNN2, CNNM2, CNOT11, CNOT2, CNOT3, CNTN1, CNTN3, CNTNAP2, CNTNAP5, COG8, COL11A2, COL14A1, COL15A1, COL16A1, COL17A1, COL1A2, COL22A1, COL27A1, COL28A1, COL3A1, COL4A4, COL4A5, COL5A2, COL5A3, COL6A6, COL7A1, COL8A2, COL9A1, COL9A3, COPB2, CORIN, CORO7-PAM16, CPA1, CPAMD8, CPB1, CPEB1, CPLX1, CPLX4, CPNE9, CPSF1, CPXCR1, CRACD, CRB1, CRBN, CREBBP, CREBL2, CRIPTO, CRISPLD1, CRNN, CRTAC1, CRTC2, CRX, CRYBA2, CSF3, CSMD1, CSMD3, CSRP2, CST2, CST4, CST7, CTCFL, CTNNA2, CTR9, CUBN, CUL5, CUL9, CUX1, CUX2, CX3CR1, CXCR4, CXorf66, CYP11B1, CYP4F12, CYP4F2, CYP4Z1, CYP51A1, CYRIA, CYSLTR1, CYTH4, DAB2, DACH2, DAPK1, DAPK2, DBH, DCAF1, DCAF12L2, DCAF4, DCAF8L1, DCDC1, DCHS1, DCK, DCLK2, DCLRE1A, DCSTAMP, DCTD, DCTN1, DCUN1D1, DDHD1, DDX1, DDX21, DDX42, DDX49, DDX53, DDX56, DDX59, DEFB106A, DEFB114, DELE1, DENND11, DENND1C, DENND2A, DENND6A, DEPDC5, DGAT2L6, DGKA, DGKD, DGKE, DGKH, DGKI, DHDDS, DHX29, DHX32, DHX34, DHX37, DIAPH2, DIP2B, DIP2C, DIPK2A, DISP1, DKK2, DLG2, DLG5, DLGAP1, DLST, DMD, DNAAF11, DNAAF19, DNAH1, DNAH10, DNAH3, DNAH5, DNAH8, DNAH9, DNAJC14, DNASE2B, DNM1L, DOC2A, DOCK11, DOCK4, DOP1A, DPH2, DPP10, DPP4, DRAM2, DRC1, DRG2, DSCAML1, DSG3, DSG4, DTNB, DTNBP1, DUOXA1, DYNAP, DYNC1H1, DYSF, DZIP1, EAPP, ECI1, ECM1, EDN1, EDRF1, EFCAB6, EFHC1, EGFL6, EID3, EIF2AK3, ELF4, ELOA, ELOA2, ELOVL3, ELOVL4, ELP3, EMILIN1, ENAM, ENC1, ENPP1, ENPP6, ENTHD1, ENTR1, EP400, EPB42, EPHB6, EPHX1, EPHX2, EPN3, EPS15L1, EPS8L3, ERBB3, ERBB4, ERCC4, ERCC6L, ERG, ERGIC3, ERICH6, ERLEC1, ERMARD, ESR1, ETS2, ETV3L, ETV7, EVL, EVPL, EXOC2, EXOC3L1, EXOG, EXOSC2, EXTL3, EZHIP, F2, F8, FAM107A, FAM120B, FAM124A, FAM135B, FAM13A, FAM167B, FAM171A1, FAM171B, FAM180A, FAM184A, FAM187B, FAM194C, FAM217A, FAM217B, FAM220A, FAM47A, FAM47C, FANCM, FAP, FARP1, FASTKD1, FAT1, FAT3, FBH1, FBLN2, FBLN5, FBP1, FBXL13, FBXL17, FBXL2, FBXL7, FBXO10, FBXO24, FBXO34, FBXW10, FBXW2, FCGRT, FCHO1, FCMR, FCRL4, FCRL5, FCRL6, FGA, FGD1, FGD4, FGF2, FGF23, FH, FHIP1B, FHL5, FIGNL1, FIP1L1, FKBP15, FKBP1B, FKBP3, FLACC1, FLNA, FLNB, FLNC, FLRT1, FLT1, FMN1, FMN2, FMO4, FN1, FNBP1, FOCAD, FOSL2, FOXA2, FOXD4, FOXI1, FOXO3, FOXO4, FOXP3, FREM2, FRMD6, FRMPD4, FRS2, FRS3, FSCN3, FSD2, FSIP1, FSTL5, FUT2, FZD6, GABBR2, GABPA, GABRE, GAL3ST3, GALNT1, GALNT18, GALNT2, GALNTL5, GARNL3, GATA1, GBA3, GBF1, GBP2, GBP5, GC, GDNF, GFAP, GFI1, GFOD1, GFRA1, GFRA3, GGCX, GHRHR, GIMAP2, GIMAP8, GJA4, GJA8, GJB3, GLI2, GLIS3, GLTP, GLYATL2, GM2A, GMEB2, GMPR2, GNAS, GNB4, GNLY, GNPAT, GON4L, GORASP1, GPAA1, GPAM, GPAT3, GPC3, GPC5, GPER1, GPR101, GPR139, GPR149, GPR156, GPR19, GPR37, GPR4, GPR55, GPR85, GPRC6A, GRAMD4, GRHL3, GRIA4, GRID1, GRIK2, GRIK3, GRIN2C, GRIN3B, GRINA, GRK4, GRWD1, GRXCR1, GSTA4, GSTCD, GTF2F2, GTF2H2, GTF3C1, GTF3C3, GUCY1A1, GUCY2C, GUK1, GUSB, GYS2, H1-6, H2AC11, H2AC15, H2AX, H2BC21, H4C13, H4C16, H6PD, HACE1, HAND1, HAPSTR1, HBS1L, HCFC1, HCLS1, HCN1, HCN4, HDAC1, HDAC11, HDAC6, HEATR5A, HECTD4, HECW1, HECW2, HEPACAM2, HERC4, HEXB, HEXIM1, HHATL, HHIPL2, HIC2, HID1, HIPK2, HIPK3, HIRA, HIVEP2, HIVEP3, HJURP, HK2, HKDC1, HLA-DOB, HMCN1, HMGB1, HNF4A, HNRNPA1L2, HNRNPA3, HNRNPM, HNRNPU, HORMAD1, HOXA11, HOXA7, HOXC11, HOXC8, HPGDS, HPSE2, HRC, HS3ST1, HSD17B8, HSD3B1, HSF1, HSPA12B, HSPA1L, HSPA6, HSPG2, HTR1A, HTR2A, HTR3E, HTRA3, HUNK, HYDIN, HYI, IAPP, ICAM5, ICE1, IDO2, IER3, IFFO1, IFI44, IFNA14, IFNA5, IFNL2, IGDCC3, IGFBP1, IGFN1, IGSF1, IGSF10, IGSF22, IGSF3, IKZF2, IKZF3, IL10, IL1RAPL1, IL20RA, IL20RB, IL23R, ILDR2, INA, INPP5D, INPP5F, INSM2, INSRR, INSYN1, INTS9, INTU, IQCK, IQGAP3, IQUB, IRAG1, IRAK1, IRS1, IRS4, ITGA11, ITGA8, ITGAX, ITGB4, ITIH1, ITIH5, ITK, ITPKC, ITPRIP, ITSN2, IVD, IZUMO1, IZUMO2, JADE3, JAK3, JAKMIP1, JAM2, JAM3, JCAD, JMJD1C, JRK, JUP, KALRN, KANK1, KAT6A, KAZN, KBTBD6, KCNA10, KCNA3, KCNA5, KCNC1, KCND2, KCNH1, KCNH3, KCNH4, KCNH7, KCNK10, KCNK13, KCNK3, KCNK5, KCNK9, KCNN1, KCNN2, KCNQ5, KCNS2, KCNT2, KCNU1, KDM4D, KDM6B, KDM7A, KEL, KHDRBS2, KIAA0319, KIAA1217, KIAA1549, KIF11, KIF17, KIF18A, KIF20A, KIF24, KIFC1, KLF10, KLF11, KLF15, KLHL11, KLHL34, KLHL40, KLHL6, KLK3, KLRC1, KLRF1, KMT2A, KMT2C, KMT2D, KMT2E, KMT5B, KPNA2, KPNA6, KPRP, KPTN, KREMEN2, KRT19, KRT35, KRT6A, KRT72, KRTAP12-3, KRTAP13-1, KRTAP5-8, KSR2, KYNU, L1TD1, L3MBTL4, LACC1, LAMA1, LAMA2, LAMA3, LAMB1, LAMB3, LAMB4, LAMC1, LAMP1, LANCL2, LATS1, LCE5A, LCOR, LCP2, LCT, LCTL, LECT2, LENEP, LENG8, LGALS4, LILRA2, LILRB1, LILRB2, LILRB3, LIMS1, LINS1, LIPI, LMNA, LMNTD1, LMTK2, LNX1, LNX2, LOXL4, LPAR4, LPCAT3, LPIN1, LPIN2, LPO, LPXN, LRATD2, LRCH3, LRCH4, LRGUK, LRIT3, LRP12, LRP4, LRRC10, LRRC15, LRRC23, LRRC41, LRRFIP1, LRRIQ4, LRRK2, LTA4H, LTBP1, LTBR, LTF, LTN1, LVRN, LY75, LYST, LZTS1, M1AP, MACF1, MACROD2, MAGEA11, MAGEC3, MAGI1, MAGI2, MAN1A1, MAN2B1, MANEA, MAP3K1, MAP3K15, MAP4, MAP7D3, MAPKAP1, MARCHF10, MARCHF2, MARCHF4, MARK2, MARS1, MAST2, MAST4, MATN2, MATN4, MBD5, MBL2, MBTD1, MC3R, MCAM, MCF2, MCM10, MCM2, MCM6, MCM7, MCMBP, MCTP2, MDM4, ME1, MED12, MED12L, MED13L, MED16, MELK, MEST, MFF, MFN1, MFSD6, MFSD6L, MIA2, MIB1, MID2, MINDY3, MKI67, MKKS, MKRN3, MLLT10, MMP13, MMP15, MMP17, MMRN1, MMUT, MNDA, MORC1, MOS, MOSPD2, MPP3, MPP7, MRGPRD, MRGPRF, MRGPRX3, MROH2B, MRPL4, MRTFA, MRTO4, MS4A2, MTA1, MTCL1, MTCL2, MTFMT, MTM1, MTMR12, MTMR14, MTMR2, MTMR8, MTOR, MTRR, MTTP, MTUS2, MUC13, MUC16, MUC17, MUC3A, MUC5B, MUC7, MUTYH, MVD, MVK, MXRA5, MYBPC1, MYCBP2, MYF5, MYH2, MYH4, MYH7, MYL6, MYLK, MYLK2, MYLK3, MYO15A, MYO18A, MYO18B, MYO1F, MYO6, MYO9B, MYOCD, MYOM2, MYOM3, MZT2A, NAA35, NAA40, NALCN, NALF2, NAV3, NBAS, NBEA, NBN, NCAM2, NCAN, NCAPH2, NCF2, NCKAP1, NCOA1, NCOA3, NCOA6, NCOR1, NCOR2, NDE1, NDUFV3, NEB, NEK1, NELFB, NES, NETO1, NF1, NFATC2, NFIA, NFIC, NGFR, NIBAN1, NID1, NIPBL, NIPSNAP3B, NISCH, NKIRAS1, NLGN4X, NLRP11, NLRP12, NLRP13, NLRP14, NLRP3, NLRP4, NLRP5, NLRP7, NLRP8, NMT2, NNMT, NNT, NOD1, NOL4, NOMO1, NOP16, NOS3, NOTCH1, NOTCH3, NPAS2, NPC2, NPFFR2, NPHP4, NPNT, NR1D2, NR1H4, NR4A1, NR6A1, NRAP, NRAS, NRDC, NRG3, NRROS, NRSN2, NRXN1, NSG2, NT5E, NTAQ1, NTM, NTNG1, NTRK1, NUDT17, NUMB, NUMBL, NUP107, NUP133, NUP155, NUP160, NUP188, NUP210L, NUP35, NUP43, NUP54, NUP85, NUS1, NUTM2F, NXN, NXPE4, OASL, OBSCN, OCA2, ODF2, OIT3, OPN1LW, OR10A7, OR10H5, OR10J1, OR10J5, OR10S1, OR11H12, OR2A4, OR2AK2, OR2F1, OR2G6, OR2L3, OR2M5, OR2T27, OR2T34, OR4A16, OR4C12, OR4C13, OR4C15, OR4D10, OR4D6, OR4D9, OR4K17, OR4N2, OR51A4, OR52D1, OR56B4, OR5A2, OR5AK2, OR5AN1, OR5AR1, OR5AS1, OR5D16, OR5H1, OR5H2, OR5L2, OR5M10, OR5T2, OR5W2, OR6N1, OR7A17, OR7D2, OR8A1, OR8B3, OR8D4, OR8S1, OR8U1, ORC2, OSBPL10, OSBPL11, OSBPL6, OSR2, OSTN, OTOA, OTOF, OTOP2, OTOP3, OXCT1, OXSM, P2RX3, P4HA1, P4HB, PABPC5, PACS2, PADI1, PADI2, PAF1, PAFAH2, PAGE3, PAK1IP1, PAK6, PALS2, PANX2, PAPLN, PAPPA2, PARN, PARP8, PASD1, PASK, PAX7, PAX8, PBOV1, PBRM1, PCBP1, PCBP2, PCCA, PCDH10, PCDH11X, PCDH15, PCDHA2, PCDHA7, PCDHB11, PCDHB15, PCDHB2, PCDHB3, PCDHB4, PCDHB5, PCDHB6, PCDHB9, PCDHGA3, PCED1B, PCGF2, PCGF3, PCGF6, PCIF1, PCLO, PCOLCE2, PCSK2, PCYOX1L, PCYT2, PDCD1, PDCD11, PDCD7, PDE4A, PDGFRB, PDK2, PDLIM2, PDLIM7, PDS5B, PDZRN4, PEAR1, PEG3, PELI1, PELO, PENK, PER1, PERP, PEX3, PEX5L, PGBD2, PGBD5, PGLYRP1, PGLYRP3, PGM5, PHF2, PHF24, PHF3, PHLDB1, PHLDB2, PHLPP2, PI15, PICALM, PIGK, PIGS, PIK3C2A, PIK3C2G, PIK3R6, PIKFYVE, PITRM1, PKD1L1, PKHD1, PKHD1L1, PKN1, PKP4, PLA1A, PLA2G5, PLA2G6, PLAA, PLAG1, PLCB1, PLCB4, PLCG1, PLCXD3, PLD1, PLD5, PLEKHA4, PLEKHA5, PLEKHG1, PLEKHH2, PLEKHM3, PLOD1, PLPPR1, PLSCR4, PLXNA4, PLXNC1, PNISR, PNLIPRP3, PNMA5, PNP, POC1B, PODXL, PODXL2, POGZ, POLE2, POLN, POMGNT1, POMGNT2, POPDC1, PORCN, POTED, POU2AF2, POU3F4, PPARA, PPARGC1A, PPARGC1B, PPAT, PPBP, PPFIA4, PPM1F, PPP1R10, PPP1R17, PPP1R3A, PPP1R3D, PPP2R3A, PPP2R5D, PRAG1, PRAM1, PRAMEF20, PRAMEF4, PRB2, PRDM16, PRDM2, PRDM7, PRELP, PREX1, PRICKLE1, PRICKLE2, PRKACA, PRKCA, PRKCZ, PRMT5, PRMT8, PROS1, PRPF40A, PRR11, PRRG3, PRSS53, PRUNE1, PRX, PSD4, PSEN2, PSG2, PSMC4, PSMD3, PSMD4, PSMD9, PTGIS, PTK2B, PTPDC1, PTPN13, PTPN3, PTPN4, PTPN5, PTPN7, PTPRD, PTPRF, PTPRG, PTPRH, PTPRK, PTPRM, PTPRO, PTPRR, PTPRZ1, PUM1, PUS7L, PWWP2A, PWWP3A, PWWP3B, PXDN, PXDNL, PXYLP1, PYGL, PYHIN1, RAB3GAP2, RABEP1, RABEP2, RADIL, RADX, RAE1, RALGAPA2, RALY, RANBP3L, RANBP6, RAPGEF6, RASA2, RASAL1, RASGEF1C, RASGRF1, RASIP1, RASL11B, RB1, RBBP4, RBL2, RBM15B, RBM41, RBPJL, RCSD1, RDH13, RECQL, REDIC1, RELN, REP15, RESF1, RET, REXO5, RFPL4B, RFT1, RFTN1, RFX3, RGL2, RGL4, RGS3, RGS4, RGS7, RHAG, RIF1, RIGI, RIMBP2, RIMS1, RIMS2, RIMS4, RIN2, RIOX1, RIPOR3, RIPPLY2, RLF, RLIG1, RMND5B, RNASE3, RNASEL, RNF111, RNF112, RNF139, RNF157, RNF20, RNF207, RNF26, RNFT1, RO60, ROBO1, ROBO2, ROBO3, RORB, RORC, RP1, RP1L1, RPL10L, RPL8, RPS16, RPS9, RRAGD, RRH, RSAD1, RTL8B, RTN1, RTN4, RTN4IP1, RTN4R, RTP3, RUSF1, RWDD1, RXRB, RYR1, RYR2, S100A9, S1PR1, S1PR3, SACK1A, SACS, SALL2, SALL4, SAMD10, SAMD4B, SAPCD1, SARS2, SASS6, SAXO4, SBDS, SBNO1, SCAF4, SCAMP3, SCARA5, SCEL, SCGB2A2, SCLY, SCML2, SCML4, SCN11A, SCN2A, SCN8A, SCYL2, SDC2, SDC3, SDK2, SEC16B, SEC23A, SEC23B, SEC24C, SEC31A, SELENOP, SELP, SEMA3D, SEMA6A, SEMA6C, SENP1, SENP7, SEPHS2, SEPTIN12, SEPTIN14, SERPINA5, SERPINB11, SERPINB12, SETD1A, SETD2, SEZ6L, SFN, SFXN1, SGMS2, SGO2, SH2D1A, SH2D2A, SH3BGRL, SH3PXD2A, SH3TC2, SHANK1, SHC1, SHMT1, SHMT2, SI, SIAH3, SIGLEC1, SIGLEC8, SIK3, SIM2, SIMC1, SIPA1L1, SIRT3, SKIC2, SLA, SLAMF6, SLAMF9, SLC11A1, SLC12A1, SLC12A4, SLC16A11, SLC16A12, SLC16A13, SLC16A7, SLC19A2, SLC1A3, SLC22A10, SLC22A14, SLC22A25, SLC22A5, SLC22A6, SLC22A7, SLC22A8, SLC24A1, SLC24A2, SLC25A14, SLC25A15, SLC25A32, SLC25A48, SLC28A3, SLC2A11, SLC2A13, SLC2A3, SLC2A5, SLC30A3, SLC30A6, SLC32A1, SLC35D3, SLC35G6, SLC37A2, SLC38A11, SLC38A2, SLC38A3, SLC38A5, SLC39A8, SLC41A3, SLC47A2, SLC50A1, SLC5A11, SLC6A17, SLC6A5, SLC6A6, SLC8A3, SLC9A7, SLC9B1, SLC9C2, SLCO1A2, SLITRK1, SLK, SMAP1, SMARCA2, SMARCA4, SMARCC2, SMARCD1, SMC4, SMC6, SMCP, SMG5, SMG6, SMIM29, SMTN, SMTNL1, SMU1, SMURF1, SMYD5, SNAPC3, SNX17, SNX25, SNX29, SORCS1, SORL1, SOX5, SOX6, SPANXN1, SPATA20, SPEN, SPG21, SPIDR, SPNS3, SPOCK3, SPPL3, SPRYD3, SPTA1, SPTB, SPTBN1, SPTBN5, SRA1, SRGAP2, SRP68, SRP72, SRRT, SS18L1, SSH3, SSRP1, SSX7, ST6GAL2, ST8SIA6, STAB2, STARD13, STAT4, STIM1, STIM2, STIP1, STK38, STK38L, STMN2, STXBP5L, STYXL2, SULF2, SULT2A1, SUN5, SUSD5, SUSD6, SYCP2, SYNE1, SYNE2, SYNE3, SYNGAP1, SYNJ1, SYNPO2L, SYTL2, SZT2, TAAR1, TAAR8, TACR3, TAF1, TAF4B, TAF6, TAFA3, TANC2, TAP2, TARDBP, TARS1, TAS2R1, TAS2R30, TAS2R31, TAS2R40, TASOR, TBC1D10B, TBC1D16, TBC1D8B, TBL2, TBPL2, TBX22, TCEAL1, TCF20, TCF23, TCF4, TCP11L2, TDG, TDRD1, TDRKH, TECPR2, TEKT5, TEKTL1, TENM1, TENM4, TEP1, TET1, TEX15, TEX2, TEX55, TFCP2L1, TFRC, TG, TGS1, THBS1, THBS2, THBS3, THBS4, THEMIS, THRAP3, THSD7A, THSD7B, TIAM1, TIAM2, TICRR, TIMM50, TIMM9, TINAG, TJP2, TK1, TLE4, TLN2, TLR9, TM6SF2, TM7SF2, TM9SF4, TMC3, TMC7, TMCC3, TMEM132B, TMEM132D, TMEM139, TMEM164, TMEM168, TMEM176B, TMEM200A, TMEM209, TMEM248, TMEM38A, TMEM39A, TMEM53, TMEM67, TMEM94, TMOD4, TMPO, TMPRSS6, TMPRSS7, TNF, TNK2, TNRC6C, TNS1, TOP2A, TP53, TP53BP2, TP53I3, TPBG, TPCN1, TPH2, TPT1, TPTE2, TRAM1L1, TRANK1, TRAPPC12, TRARG1, TRIM10, TRIM22, TRIM41, TRIM67, TRIM9, TRIP4, TROAP, TRPC3, TRPC5, TRPM1, TRPM4, TRPM6, TRPV2, TRUB2, TSGA13, TSHZ3, TSPAN7, TSPEAR, TSTD2, TTC13, TTC14, TTC21B, TTC3, TTC39C, TTC5, TTL, TTLL13, TTN, TUBB4A, TUBGCP2, TUBGCP6, TULP1, TULP3, TULP4, TWNK, TXLNA, TYK2, TYMP, TYW2, UBA7, UBAP2L, UBASH3B, UBE2O, UBL4B, UBN2, UBQLNL, UBR2, UBR3, UCP2, UGDH, UGGT1, UGT1A8, UGT1A9, UGT2A1, UGT2B4, UGT3A1, UIMC1, UMOD, UNC119, UNC13A, UNC79, UROC1, USH2A, USP15, USP19, USP32, UST, UTP11, UTP20, UTRN, VARS2, VCAN, VCL, VCPIP1, VGLL3, VGLL4, VIM, VIP, VIRMA, VIT, VNN1, VPS18, VPS41, VSIR, VSNL1, VTA1, VTI1A, VWA2, VWC2, VWCE, VWF, WASHC2C, WASHC5, WBP1L, WBP2NL, WDR11, WDR17, WDR37, WDR45, WDR49, WDR53, WDR6, WDR62, WDR7, WDR88, WDTC1, WHRN, WIF1, WNK1, WNK4, WRN, WSCD2, XKR3, XPO4, XPO5, XPO6, XRCC1, XRCC2, YIPF7, YTHDF2, ZAP70, ZBED1, ZBTB2, ZBTB20, ZBTB40, ZBTB41, ZBTB7B, ZC3H10, ZC3H3, ZC3H4, ZC4H2, ZCCHC4, ZCWPW2, ZDBF2, ZDHHC15, ZDHHC18, ZDHHC19, ZFC3H1, ZFHX3, ZFP2, ZFP37, ZFP82, ZFPM2, ZHX3, ZIM3, ZKSCAN1, ZKSCAN2, ZMAT1, ZMAT3, ZMYM2, ZMYM3, ZMYM6, ZNF107, ZNF133, ZNF135, ZNF136, ZNF14, ZNF182, ZNF222, ZNF225, ZNF235, ZNF24, ZNF25, ZNF26, ZNF282, ZNF285, ZNF341, ZNF347, ZNF365, ZNF367, ZNF398, ZNF423, ZNF44, ZNF449, ZNF461, ZNF468, ZNF479, ZNF48, ZNF488, ZNF496, ZNF502, ZNF510, ZNF518A, ZNF532, ZNF536, ZNF583, ZNF608, ZNF641, ZNF646, ZNF649, ZNF654, ZNF665, ZNF675, ZNF691, ZNF772, ZNF774, ZNF777, ZNF786, ZNF79, ZNF793, ZNF804B, ZNF81, ZNF813, ZNF821, ZNF827, ZNF846, ZNF862, ZNF91, ZNF99, ZNFX1, ZNG1F, ZSCAN20, ZSWIM3, ZSWIM8, ZXDC, ZZEF1
Column: Table2.xlsx-Sheet1-HGNC_ID
Caption: Click here for additional data file

Paper: PMC9846244 (part 4 of 4)
